Paper: PMC9753236
Source: Rummagene, which extracts columns of genes from supplementary tables. Genes are given as human symbols even where the study used another organism, and not in the table's order.

Column: 12883_2022_2925_MOESM3_ESM.docx-0-Gene
Caption: Supplementary Material 3: Supplementary Materials
Genes (75): ABCA1, ABCA7, ABI3, ACE, ADAM17, ADAMTS1, ANK3, ANKH, APH1B, APP, BCKDK, BIN1, BLNK, CASS4, CD2AP, CLNK, CLU, COX7C, CR1, CTSB, CTSH, DOC2A, EED, EPDR1, EPHA1, FERMT2, FOXF1, GRN, HLA-DQA1, ICA1, IDUA, IL34, INPP5D, JAZF1, KLF16, LILRB2, MAF, MAPT, MINDY2, MME, MS4A4A, MYO15A, NCK2, PLCG2, PLEKHA1, PRDM7, PRKD3, PTK2B, RASGEF1C, RBCK1, RHOH, SCIMP, SEC61G, SHARPIN, SIGLEC11, SLC24A4, SLC2A4RG, SNX1, SORL1, SORT1, SPDYE3, SPI1, SPPL2A, TMEM106B, TNIP1, TPCN1, TREM2, TREML2, TSPAN14, TSPOAP1, UMAD1, UNC5CL, USP6NL, WDR12, WDR81
